Paper: PMC7668098 (part 2 of 10)
Gene lists read by software from the paper's tables and supplementary files (Rummagene). Names were converted to human gene symbols, whatever the organism studied; row order is not kept.

Column: pnas.2011884117.sd16.xlsx-Glu_conc_downregulated_DEgenes-conc_Glu_Rhesus-DE_downreg_ALL; pnas.2011884117.sd16.xlsx-Glu_conc_Rh-down_GREs_genes-genename
Genes (387): UQCR10 MSMO1 RAD18 PI15 BID CCDC152 RPAP2 PIWIL4 THBS4 GARIN1A ARHGAP18 USH2A STAT4 HUNK RCL1 TM2D3 EPB41L4A SKOR1 GDF10 CUBN FICD SMIM10L2A PHYKPL MIS18BP1 MCHR2 HDDC2 IMPG2 SLC38A11 CEACAM19 ASAP3 SYNPO2 CPOX CCDC102B STS ABCC12 WNT2B SLC5A12 SLC17A8 VEPH1 DNAH7 SERPINB6 MCTP2 CAT CBS ETS1 PARD6G SARDH BCO2 CRISPLD2 CTSZ WDR75 BUB3 ADGRA2 PTP4A3 ZNF552 CYP1B1 TRABD2A NINL LOXL2 STPG1 NEDD9 CHRDL1 ERAP1 CREB3L1 ASAH1 EFHD2 HPS1 PRKD2 LSM8 CYTH1 MTX3 CSTPP1 WBP2NL POSTN CRLF1 LHPP CENPP PTPN22 PTH2R PPARG DNASE1 BAG3 COL5A2 SAMD9 PRLHR CDCA7 KCNQ4 PDE6B PPDPF KIF15 DIRAS3 CALCRL TOX3 MINAR1 BUD31 MYO18B POPDC3 ZNF680 PDZRN3 EDNRA SLC29A3 NDUFB4 COL2A1 ALS2CL HEMK2 FZD6 SCRG1 SYF2 CCDC68 MESP1 HMGB1 FBXW5 SPIDR CFAP161 TTC34 KCNJ8 SPMIP4 KLHL14 PRCP TTLL6 CRTAM IFI16 RILPL2 TEX26 EHHADH FAM185A NT5E OTULINL ACAA1 TMIE MYH3 CD226 TMEM182 POU3F4 GPC5 RELN EAF2 CYP2E1 TRIM58 GOLGA8B PYGL CHAF1A CARD11 CEBPD NIPSNAP3B CDC25B RFX8 BAALC COL28A1 LEPR RPS15 FAS GOLGA7B COL18A1 PTGR1 ZNF469 SCHIP1 HSD11B1L NUP35 CCDC158 SLC9A2 COL5A3 ABCB8 CMSS1 TRIM47 FBXO2 TMEM9 DDIT4L PEG3 GJC1 ALDH9A1 MLH1 HPSE GAS6 CCZ1B SCNN1G DNAAF11 CRHR2 EEF2KMT OTUD1 ENTPD6 SHF FAM110B RPL38 SNCA C2CD4C ABRACL LRRFIP2 LPIN3 PRRX1 ZNF396 DRAXIN CACHD1 ASIC3 HMGCS1 COX15 AFAP1L2 SH3BGRL SERPINF1 RAB7B SLC7A5 CALN1 TRIM22 BCAR3 AVEN COA5 CCDC80 PLS1 GAS2L3 INSM1 ADAMTS9 MYBPC1 CPS1 PWWP3B TPBG FAM174A REC8 NOS2 LAMC3 SLC30A10 IRAG2 SMOC1 SCNN1D CAPN13 UCP3 AKR7A3 BEX5 GIPC1 ZC3H8 HSD17B14 CCDC175 C18orf21 CCDC3 NIBAN2 PRKCD CASP7 PICK1 DKK2 DNALI1 ADAM20 INCENP CYP1A1 ENPEP TOX2 GPR55 MIPOL1 ART3 CUZD1 KLC1 ZBBX PLAC8L1 NLRP3 ZIC1 SLIT2 PARP14 LYPD6 USP44 TRIM35 ADPRHL1 TDRD9 DNAH14 PKD1L1 PRDX1 DDX60L ODAD2 ADGRA3 FSIP1 MRPS18C FGD5 CHRNA4 DSE NFYC ADHFE1 MKKS XKR9 HS3ST4 DEPDC1 LRRC2 ABCG8 NOX4 PSD4 UROC1 RASSF2 LIPH IGFBP3 ASS1 BOC S100A6 ARHGAP19 XKR8 NUP42 MTUS1 NDRG1 AAMDC RPL39L WDR18 MON1B ZNF772 BDH1 EYS MMS22L PRELID2 DHX34 TSPAN19 SLC26A8 VSTM2A FAM161A DLX5 MTBP SUSD1 CARTPT RNASEL RNF175 EFCAB6 GLIS1 TMEM232 NEB TMEM44 GLDC PKD2L1 EPCAM LRRC20 SLC12A8 LRRIQ1 ST6GALNAC3 ANKRD7 IL16 ARHGAP25 MTAP KPNA2 SEMA5B CROT WIPI1 STX2 FADS6 PTK7 DNAJC5G FGF5 PDPN MYO3B ZIM2 ACSS1 ARHGEF28 OBSCN ACAD9 ACOT12 STMN4 AKR7A2 LMCD1 HSPB8 VILL NCR3LG1 MCM3 FAM162B ARHGEF26 CFAP44 FBXO44 MSANTD4 LRRK1 HMGB2 THAP8 PALLD CDHR1 C19orf12 WARS1 PYROXD2 DLEU7 CD83 MED9 MRPS27 GOLT1B KCNJ16 CREG2 MRPS30 PTH1R TMEM200C TBCA PRMT8 UNC5B FEZ2 GRID2IP NOAZFP TGFBR3 LRRC3 HAS1 IKBKE POLE

Column: pnas.2011884117.sd16.xlsx-GABA_conc_downregulated_DEgenes-conc_GABA_Human-DE_downreg_PROM
Genes (23): ZFHX3 ARRDC2 INF2 PARP4 IL20RA SPARC RGS22 OAS3 TGM3 NECAB1 ST18 PTPN3 ADSS1 CA10 OPLAH PLEKHH2 ZNF354C PLEKHG1 ZNF350 RPS4Y2 NOD1 COL11A1 SMAD3

Column: pnas.2011884117.sd16.xlsx-GABA_conc_downregulated_DEgenes-conc_GABA_Human-DE_downreg_ENH
Genes (58): SWAP70 ARMH1 IL12RB2 ATXN7L3B SCUBE1 LYRM4 CRIM1 NECAB1 ENPP2 KCNA1 C10orf90 IRS2 SLFNL1 HS3ST1 OPALIN IFI6 SMAD3 ACP7 LRP4 ECRG4 RWDD4 GOLGA8A HPN COL5A2 DPF3 RHOB DUSP16 LAPTM4A SAMSN1 DYRK4 ID4 PDE9A GLT1D1 ZWINT RASSF3 ADSS1 CA10 LRIG1 PMP2 PREX1 PTHLH IFNE MVB12B COL14A1 PLEKHH2 CECR2 HNRNPA0 KRT17 CXXC5 ECE1 LAMA3 RXFP1 BCL2L11 TGM3 ASB5 PUDP SMAD9 RNF38

Column: pnas.2011884117.sd16.xlsx-GABA_conc_downregulated_DEgenes-conc_GABA_Human-DE_downreg_ALL; pnas.2011884117.sd16.xlsx-GABA_conc_Hu-down_GREs_genes-genename
Genes (75): SPARC COL14A1 SWAP70 LRIG1 RASSF3 DUSP16 ASB5 SLFNL1 ZWINT MVB12B PREX1 PARP4 COL11A1 SMAD3 OPLAH LAPTM4A ATXN7L3B SAMSN1 ENPP2 RWDD4 ST18 HPN OAS3 CA10 NECAB1 PMP2 ARRDC2 COL5A2 ID4 GLT1D1 DPF3 C10orf90 IL12RB2 RPS4Y2 INF2 ZFHX3 PTPN3 ARMH1 PUDP DYRK4 HS3ST1 ECRG4 IL20RA PLEKHH2 BCL2L11 HNRNPA0 ZNF350 RHOB NOD1 TGM3 OPALIN IFI6 PLEKHG1 LRP4 ECE1 KRT17 RGS22 SCUBE1 IRS2 IFNE SMAD9 LYRM4 RNF38 ADSS1 CRIM1 PTHLH LAMA3 ZNF354C GOLGA8A ACP7 KCNA1 RXFP1 CXXC5 CECR2 PDE9A

Column: pnas.2011884117.sd16.xlsx-GABA_conc_downregulated_DEgenes-conc_GABA_Chimp-DE_downreg_PROM
Genes (9): ZFAND4 AKR1E2 F2RL2 TSPAN11 KLHL1 UNC13B GSTM5 WFDC2 ERV3-1

Column: pnas.2011884117.sd16.xlsx-GABA_conc_downregulated_DEgenes-conc_GABA_Chimp-DE_downreg_ENH
Genes (53): ALDH1A2 PDE8A EPHB1 CIMIP5 MREG CKMT1B ZFP36L1 AGBL1 AASDH KIF6 ERV3-1 ATG10 TTN HCN4 HLX VIP TYW2 CDH9 GEM VSTM5 KLHL41 KCNMB2 SLC35F4 LRRIQ3 DUT AKR1C1 CLMP GATAD1 FREM2 TSPAN11 NEDD4 EPB41L4A DNAJC10 ACOT11 ADAMTS15 C5AR1 XYLB DPH6 CTSC ADAMTSL1 GRIK1 ADRA1B FAH RIN3 ZFAND4 AKR1E2 GNG5 FAR2 CDKAL1 MTHFD2L CRYBG3 KLHL1 FGD3

Column: pnas.2011884117.sd16.xlsx-GABA_conc_downregulated_DEgenes-conc_GABA_Chimp-DE_downreg_ALL; pnas.2011884117.sd16.xlsx-GABA_conc_Ch-down_GREs_genes-genename
Genes (57): XYLB AKR1C1 CLMP KLHL1 EPHB1 ZFAND4 PDE8A KCNMB2 ADAMTSL1 FAH DNAJC10 F2RL2 LRRIQ3 AKR1E2 WFDC2 DPH6 DUT UNC13B VIP ADRA1B HLX KIF6 C5AR1 CDKAL1 RIN3 GEM GSTM5 CKMT1B ALDH1A2 FGD3 TYW2 EPB41L4A GNG5 GRIK1 VSTM5 CIMIP5 CTSC ERV3-1 TTN FREM2 NEDD4 CDH9 MREG SLC35F4 ADAMTS15 ACOT11 GATAD1 MTHFD2L FAR2 CRYBG3 TSPAN11 AASDH KLHL41 HCN4 ZFP36L1 ATG10 AGBL1

Column: pnas.2011884117.sd16.xlsx-GABA_conc_downregulated_DEgenes-conc_GABA_Rhesus-DE_downreg_PROM
Genes (97): TRPV1 GLIPR1L2 MX1 SAMD9 ZNF726 ZNF772 CYP2E1 KITLG PRDX1 MELTF ITGA1 TMEM51 DSE VILL NOXA1 RFX8 TMEM63A RASD2 SLC12A8 COL21A1 DDX60L ZNF211 ZNF708 ADAMTS19 RIBC2 FDPS BAG3 CYP1A1 TAFA4 RBP4 ZNF154 ANKRD45 VEGFC EDNRA WNT5B TMIE OTULINL SUSD5 WDR18 S100A6 SLCO4C1 REC8 DZIP1L KLF8 TTC39A LRRK1 RASSF4 EGFL7 GDF10 CHRNA4 MSMO1 NPPC LHFPL2 MTR ZNF718 KCTD19 CYP26A1 MYBPC1 CXCL12 FRZB ITGA3 TCEA3 TRPM3 LRRC1 COA5 CCDC175 NINL AKR7A3 ZNF552 ENTREP1 MYB DEPDC1 BEX5 MMP15 BIRC3 FLACC1 FFAR4 ASS1 NCR3LG1 SLC27A2 RAB37 RNF175 PRRX1 SCARA5 MKKS ZNF662 RET DCDC2 CDC34 PCSK6 HMGB1 C2CD4C NUP42 H4C6 KCNH7 CFAP161 C1orf162

Column: pnas.2011884117.sd16.xlsx-GABA_conc_downregulated_DEgenes-conc_GABA_Rhesus-DE_downreg_ENH
Genes (291): CRYGS RBM47 SLC7A5 ZIM2 FRZB CTH HIGD2A EMC2 TAFA4 ABCA12 NPNT GLIS1 LRRC3 TRPV3 NFYC PDPN FAM167A ZNF552 TNFAIP2 ITGA8 VEGFC SLC44A3 PDE6B CLMN FBXO44 CYP26A1 CYP2E1 C5 ANKRD16 RCN1 WNT5B VXN MYRFL PTGS2 ATP10D CIAO1 SLC16A2 CCNA1 ADAMTS19 NRSN2 NCR3LG1 TRPM3 CEP128 STOML1 OTOGL ARHGAP19 ARHGAP18 SEPTIN10 MYH3 MRPS30 TRIM45 EFCAB6 TMOD3 AKR1B1 ASS1 RAB40A NMT2 LHPP RND3 RASGEF1C ADAT1 LDB2 CCDC152 KCNQ4 COBLL1 SYT17 CBR4 OBSCN SUSD2 PRLHR LMO3 TSPAN9 GREB1 CCDC93 COA5 UBE2L6 DPP4 PHLDA1 PRELID2 ADHFE1 SRRM3 PKD1L1 AKNA LIMA1 MAMDC2 EAF2 SLC17A8 SYT10 SPX CYB561 RAB3IL1 FAM163B OTULINL SAMD9 CNTN3 SCART1 STK25 POMP ERBB2 PXDNL SLC29A3 TEN1 OMA1 HSPB3 ARHGEF28 BAIAP2L1 SEMA3D SPAG16 PODXL ADAM20 FAM107B DCAF8L2 CMSS1 ZNF496 FZD5 LRRK1 ACOT12 B3GAT2 PI15 FBXL12 NAAA ENTREP1 GOLGA7B GAS2 RET TM2D3 FAM110B DHX34 KCNH7 WARS1 SERPINB6 BPHL ATP8B4 BDH1 MKNK1 PLA2R1 ZNF396 KLF8 ENOX2 GCA TSNARE1 RPL28 MYBPC1 CRYL1 ITGA1 EDNRA PHYKPL ZC3H8 SPHKAP ADI1 ABRACL ZNF718 INSIG1 MPRIP CXCL12 HSPB8 DCK ITGA3 LGR5 ALDH1B1 NINL DIRAS3 MCOLN2 DKK1 ASB8 CRHR2 KITLG HAS1 STX2 AOX1 NUP42 MEPE SLC12A8 TMEM51 MKKS MCM3 TCEA3 NUDT7 ANKRD7 CIMAP3 TSNAXIP1 NEB CEACAM19 SH3BGRL MYO1B ARK2C ANXA4 N4BP3 CENPP MON1B NOS2 MAX CHRNA4 ADAMTS7 PWWP2B VWA2 IMPG2 CAPN13 ALS2CL C2CD4C TMEM182 DNAH7 SPIDR TTC7A AK9 FFAR4 PARPBP ZNF662 TRPA1 MELTF BIRC3 MLH1 SHROOM2 FUZ RBM6 CDC25B SLC27A6 NECAB2 IRAK2 LRRN3 TTF2 SLIT2 SCARA5 WDR73 COL18A1 DNAH10 ENGASE CCDC81 BAG3 CLYBL COL21A1 CHGB WDR75 HOMER3 WDR91 FBXW5 PIWIL4 FLACC1 RBP4 COL23A1 PTP4A3 DAW1 BFSP1 FAM174A ZNF211 TTLL9 EEF2KMT MSANTD4 SUSD5 MRAP2 DEPDC1 STS ZIC1 PCSK6 CALY MTBP MCHR1 SCN9A ROR1 RALB ADGRA3 PTPRH SLC27A2 MOXD1 HEMK2 MYO1E VPS4A PKD1L3 LGALS3BP ARHGEF15 REL AR GOLT1B LRRC1 PRRX1 COL28A1 GDF10 HSD11B1L SLCO4C1 UBXN10 HELB BTG1 GALR1 ARHGAP24 MTR HPS1 ACAD9 NOXA1 LEPR SYF2 SKOR1

Column: pnas.2011884117.sd16.xlsx-GABA_conc_downregulated_DEgenes-conc_GABA_Rhesus-DE_downreg_ALL
Genes (334): RBM6 MKKS TMEM182 SKOR1 PODXL FAM174A FDPS HIGD2A ARHGAP19 NCR3LG1 ARHGEF15 DDX60L CTH MYO1E TTLL9 EMC2 LRRC3 GDF10 CLYBL ZNF154 C5 MELTF EFCAB6 RBP4 IMPG2 FAM107B NFYC GOLT1B MYRFL TSPAN9 CAPN13 TMEM63A BIRC3 MYH3 MLH1 ZNF396 TRIM45 SLIT2 TCEA3 STS NPPC SPIDR ZNF211 PRELID2 INSIG1 MTBP COA5 LHFPL2 CCDC175 POMP ARHGAP18 DNAH7 MYB UBE2L6 MPRIP TAFA4 GREB1 CHGB WDR73 GCA PTP4A3 RASGEF1C MYBPC1 CBR4 TTC7A ASB8 PDPN ZNF718 SLC29A3 WDR75 LIMA1 DHX34 LHPP AKR1B1 TNFAIP2 SLC44A3 RAB37 NOXA1 LGR5 GOLGA7B S100A6 GALR1 SLC12A8 HPS1 ATP8B4 PKD1L3 PARPBP OTOGL TTF2 HSPB8 CYB561 SCARA5 WARS1 ENOX2 ITGA3 MSMO1 PWWP2B SAMD9 TMIE MKNK1 LRRN3 RND3 SEPTIN10 ANKRD7 PLA2R1 NECAB2 CMSS1 CCNA1 CIAO1 COL28A1 MAMDC2 COL23A1 ROR1 MSANTD4 H4C6 LMO3 CCDC81 COL18A1 GLIPR1L2 SPX RPL28 BPHL LRRK1 SLC7A5 ADAMTS19 ALS2CL PRDX1 AKNA KCNQ4 AOX1 PRRX1 ADGRA3 CRYGS SPHKAP HSD11B1L SCN9A CDC34 FLACC1 PCSK6 TRPM3 DIRAS3 CENPP SYT17 BTG1 KLF8 DEPDC1 FBXL12 ZNF708 BDH1 CYP2E1 AKR7A3 DZIP1L TM2D3 STK25 EDNRA FBXO44 LRRC1 DCK CFAP161 TRPA1 WDR18 LDB2 KCTD19 TEN1 MMP15 MTR OMA1 WNT5B ADAT1 EAF2 HMGB1 MX1 PTGS2 DKK1 MRAP2 SRRM3 N4BP3 ZNF496 NOS2 ADAMTS7 AR ZIC1 ACAD9 ANXA4 HAS1 DNAH10 CXCL12 WDR91 ARHGAP24 BEX5 ZIM2 CALY C1orf162 ZNF662 TMOD3 ZNF772 CDC25B SH3BGRL ANKRD16 RALB TTC39A ABRACL REL ZNF726 SHROOM2 SUSD2 KITLG RAB3IL1 DCDC2 SYF2 BAG3 RASD2 ITGA1 GLIS1 KCNH7 DAW1 NUDT7 SUSD5 ZC3H8 MAX CHRNA4 ARHGEF28 SEMA3D STOML1 CIMAP3 NINL PTPRH GAS2 PXDNL HELB MRPS30 HOMER3 PHYKPL ZNF552 FAM167A OBSCN TSNAXIP1 C2CD4C ATP10D ASS1 MCOLN2 ADI1 NAAA TMEM51 ABCA12 RFX8 SCART1 FAM163B SLC27A2 UBXN10 NPNT DPP4 COL21A1 HSPB3 MOXD1 CEP128 MEPE RCN1 ARK2C SLCO4C1 PI15 TRPV1 NRSN2 EGFL7 CYP26A1 ERBB2 RAB40A REC8 VILL RASSF4 ACOT12 PIWIL4 SPAG16 BAIAP2L1 MCM3 FFAR4 IRAK2 RET ENGASE ADHFE1 SYT10 ALDH1B1 NMT2 DSE RNF175 TRPV3 CCDC152 CCDC93 CRYL1 FRZB LEPR FZD5 BFSP1 SLC17A8 VPS4A B3GAT2 MYO1B DCAF8L2 FAM110B OTULINL VXN PHLDA1 NUP42 COBLL1 CRHR2 ANKRD45 MON1B VWA2 ITGA8 FUZ CYP1A1 NEB PKD1L1 RBM47 STX2 TSNARE1 ENTREP1 SERPINB6 LGALS3BP MCHR1 SLC16A2 CNTN3 VEGFC PRLHR CLMN EEF2KMT PDE6B FBXW5 CEACAM19 RIBC2 ADAM20 SLC27A6 AK9 HEMK2

Column: pnas.2011884117.sd16.xlsx-GABA_conc_Rh-up_GREs_genes-genename
Genes (473): HELLS NEDD4 ESR1 OPHN1 KLHDC4 POLR1B FOXM1 CPS1 ALPK3 ZNF354B AKR1E2 TMEM186 SLC1A3 ESPL1 BST1 TMEM135 GOLGA6A STC1 CYBRD1 CCT6B DNAI7 MRPL39 RWDD2A DYDC2 ST18 LAMA1 ABCB4 CNTNAP4 KCNIP3 IL20RA PXDC1 MRPL1 NELL1 FRMPD2 MIMS1 LTBR PRSS22 EDARADD ADAMTSL1 ABCA4 ABCA8 PGCKA1 CCND1 PARP4 LRBA CARD10 EPB41L4A PDSS1 COL11A1 PHKB CAPN11 TNFAIP3 KLHL33 POFUT1 HEG1 CDH20 TRMT61B ARAP2 TNIP2 AFAP1L1 ITPRIPL1 GALNT12 CRB1 CKAP2L BCKDHB KL NFE2L3 CARD6 CYP1B1 TTC27 TOPBP1 CA4 PAOX DUSP18 LRIG3 PDE10A CFAP20DC ABCC4 SNX29 CD109 XRCC3 PALD1 HK3 VANGL2 SWT1 WDR62 METTL16 ACSBG1 IHO1 TERF1 PRSS16 RTKN2 S1PR1 TMTC4 EBI3 PLXNB1 MBTD1 TNC WWC3 NOPCHAP1 CENPM PPFIBP2 C3orf52 PPP2R1B ORC5 TRAF4 CHRNA7 RASL11A DDO CCNH INPP5A ABHD12B ZFHX4 FRMD4A POLR1E HAAO MAP2K6 ZFAND4 GPC4 PLEKHH2 WDR36 PLXNC1 ITGAE TEX15 PM20D1 FCRL3 DYDC1 GSTM5 FBXL13 FAM227B TRPM6 GXYLT1 PIGA RACGAP1 PLEKHF2 IRAK3 SH3RF2 SETSIP AAGAB CD163 PDE3A EYA1 CDK15 TXK KCNJ1 CLGN COL24A1 DUT PLEKHD1 SPPL2A ANP32B SNX9 RRAS2 SLC12A3 TBC1D23 FAT4 PDZRN4 TEC ADGRV1 HECTD2 MIPEP DCLK3 COL5A2 WIPF1 ZNF536 VANGL1 DHODH CYP2J2 COL4A4 MAPK13 GBGT1 FER1L5 CYBA SNTG2 LITAF LCA5 HAS3 ZSCAN23 FMOD PGAP1 FILIP1L CNGB3 COX18 EEF1AKMT1 NTHL1 ARC RRP1B COL6A2 TSACC MAOA APLF CDH17 PLCD4 PRSS55 PREX1 IGDCC4 TUBD1 STK3 TANGO6 KLHL14 EXPH5 WNT7B THBS1 ADGRF4 PTPN14 ITGB4 ZNF804B ITGA2 JAML TMEM235 AGBL1 CNKSR3 CARD14 FUCA1 RBM44 ZNF627 USP44 RGS22 AGBL2 MED27 EDA2R CPSF3 TSPAN11 EFEMP1 PRTG ZNF680 IQGAP1 WDSUB1 POLH CD58 AFG2A METAP1D SMYD3 PREX2 CD163L1 ANKMY2 LRRIQ3 LAMB4 POU3F3 TTYH2 ADAMTSL4 VWDE RBM24 CYYR1 RAMP1 ERI1 SLC26A6 ITGA11 NIPAL4 MAPKAPK3 IL10RA PIGB BOC ZNF107 DCUN1D3 SPAG6 ANXA3 NUBPL CERKL WTIP TRDN RASGEF1B NDUFA12 TBL1Y TP53INP1 FBXW8 ITGA6 REDIC1 MSN CREB3L3 WNT9A ACTN1 BRINP3 MTPAP CEMIP2 TMPRSS7 FAM151B IFT88 STK38 CCDC141 FIGNL2 MPZL1 NETO2 LPAR6 LAMA4 PLXDC1 ADAMTS6 CCBE1 CFAP157 UBAC1 VIT SMTN ABCG2 STK10 GINS1 RCOR1 DGKB BMP3 TEK ERO1B CASP8 VWC2 IL6R KLF3 VWA3B CARD8 TTN GTF2B SRD5A2 PPP1R14C MEIOB CHD7 GREB1L KDR IL4I1 LARS2 RBMS1 KLHL1 PNPLA4 HMGA2 GAS1 RSL1D1 C12orf42 FYCO1 LVRN SLC25A40 TMEM202 IL12RB2 SLC35D3 SFRP1 LMAN1 CNGA3 SDR42E1 PLAU TCP11 TBC1D1 ADAM8 LAPTM4A DNAJC22 PGM2 RNF213 LTBP1 ARSD RETSAT SULF2 FKBP7 CTNNAL1 STAMBPL1 ADA PDZD7 HEPHL1 PADI2 SLC25A43 NFKBIZ RBKS ADCY10 EPHA8 CIMIP5 TRIM38 KCNMB2 PMP2 IGLL1 SPATA1 CCDC190 TRHR ALG11 APBB1IP GGH PRSS41 C17orf58 SLC26A5 DSC1 SIDT2 EMILIN1 SLC24A3 ARHGAP28 CCL25 REEP3 FAM53A CR1 CEP57L1 CBX3 OPLAH ZNF354C FAM221B SLC35D1 HECTD3 LOXL3 CERCAM TMTC2 MTIF2 ABCD2 DSC3 CCN5 B3GNT2 KIF14 CAPN14 CHD1L FBXO17 ANXA2 DCBLD1 MMD2 SENP2 BEND4 SCTR SCUBE2 PACSIN3 NFATC2 TTC21A LYPD6B SGK1 ISLR2 SLC12A6 ANXA5 GKAP1 SLC43A1 FOXJ2 SRPK1 MRC1 COL9A1 WRN FANCC CCDC88C RASGRP3 CCDC77 PECR ARAP3 SP7 NCKAP5 OVOL1 FAAP24 TENT5A MST1R DACT1 SHISA3 PPEF1 SRPK3 SWAP70 ZNF239 MICALL2 SLC26A7 TGFBR1 ZSWIM5 MYBPC3 PDLIM1 OPRM1 BTBD16 MTFR2 TLR4 RGMA TRAF5 GALNT15 FILIP1 GPR26 C19orf44 P4HA3 SPATS1 C12orf56 CCDC178 LAMA3 NAALADL2 EXT2 FGF2 F2RL1 DAAM2 ADAMTSL3 ABCC3 ADAMTS3 PSAT1 FRRS1 SUGCT CORIN UBA7

Column: pnas.2011884117.sd16.xlsx-GABA_conc_Rh-down_GREs_genes-genename
Genes (333): LGR5 NMT2 CCDC152 RAB37 AKR7A3 RBP4 ADGRA3 S100A6 C1orf162 TRPM3 STX2 SH3BGRL ENGASE FZD5 LGALS3BP N4BP3 DHX34 CRYGS ALDH1B1 TSNARE1 TMIE PRDX1 MTR MCM3 DDX60L DPP4 ZIM2 CLYBL PDPN FFAR4 CBR4 TRPV3 MON1B CDC25B TCEA3 C5 SPX WDR75 CHRNA4 MCHR1 CRHR2 EAF2 COBLL1 IRAK2 ZIC1 RPL28 MLH1 WNT5B BIRC3 ADAMTS7 NEB B3GAT2 CAPN13 ADHFE1 NRSN2 HPS1 ERBB2 TRPV1 MTBP NCR3LG1 TSNAXIP1 SLC27A2 VWA2 MYB STS SLC29A3 CFAP161 RIBC2 RAB3IL1 WDR73 KCTD19 CEACAM19 DCK FLACC1 CTH HELB MSANTD4 FBXL12 SYT10 GOLT1B HSPB8 LRRN3 ANXA4 H4C6 NPNT FDPS SCN9A SRRM3 TNFAIP2 COL28A1 CCNA1 DNAH7 DEPDC1 SUSD2 SLC27A6 STK25 SYF2 RBM47 IMPG2 PDE6B SHROOM2 TAFA4 ATP10D MRPS30 MYH3 REC8 MPRIP ZNF211 FRZB SLC17A8 ZNF718 STOML1 PLA2R1 SPIDR OBSCN COA5 ADAM20 LMO3 PTGS2 UBXN10 CNTN3 ZNF772 MCOLN2 SYT17 GDF10 ZNF708 KCNQ4 PODXL PHLDA1 OMA1 PCSK6 SLC44A3 RASGEF1C VPS4A ARK2C CRYL1 HSD11B1L CDC34 LEPR UBE2L6 PKD1L3 MYBPC1 EFCAB6 AOX1 HIGD2A ABRACL MSMO1 SPHKAP SAMD9 SERPINB6 CEP128 SCART1 ADAT1 AKNA ABCA12 BEX5 LDB2 RASD2 MAMDC2 INSIG1 CIMAP3 CYP26A1 PRRX1 ZNF154 TRIM45 DCDC2 ANKRD16 ZNF662 BAIAP2L1 FUZ TTF2 ASS1 GCA COL21A1 GREB1 GOLGA7B TMEM182 HMGB1 NUP42 RET DNAH10 MELTF SLC12A8 FAM174A LRRK1 ATP8B4 PIWIL4 ASB8 DAW1 AK9 EDNRA NOS2 CYB561 FAM110B SLC16A2 TMEM51 CCDC93 RBM6 MRAP2 AR ALS2CL OTULINL ACAD9 KITLG ADI1 FBXW5 TTC39A LHFPL2 WDR18 RCN1 ARHGEF15 GALR1 PTPRH LHPP DSE HSPB3 PRELID2 MOXD1 MYRFL RFX8 CLMN TMOD3 CHGB C2CD4C MYO1B HAS1 TMEM63A CALY CYP2E1 CMSS1 PXDNL MKNK1 PWWP2B RALB HEMK2 ADAMTS19 ENOX2 VILL BFSP1 SLC7A5 ITGA3 TRPA1 GAS2 MAX ZNF496 MKKS RASSF4 PKD1L1 RAB40A PHYKPL SKOR1 FAM167A ITGA1 RNF175 ACOT12 LRRC1 DIRAS3 CCDC81 PTP4A3 NINL ARHGAP18 TM2D3 SEMA3D NUDT7 NAAA KLF8 PRLHR SPAG16 FAM107B BPHL TEN1 LRRC3 SLIT2 FBXO44 HOMER3 MMP15 KCNH7 ANKRD7 TTC7A SUSD5 ZC3H8 EMC2 FAM163B SCARA5 NPPC MEPE WARS1 RND3 PI15 ARHGAP24 NOXA1 ROR1 ZNF396 COL18A1 CIAO1 REL LIMA1 VEGFC MX1 CXCL12 ZNF726 ARHGAP19 AKR1B1 BDH1 DZIP1L ENTREP1 BAG3 OTOGL WDR91 TTLL9 DKK1 GLIS1 TSPAN9 ARHGEF28 CCDC175 ITGA8 MYO1E PARPBP SLCO4C1 DCAF8L2 EGFL7 COL23A1 NECAB2 NFYC VXN CYP1A1 BTG1 EEF2KMT CENPP ANKRD45 POMP GLIPR1L2 ZNF552

Column: pnas.2011884117.sd12.xlsx-upregulated_DE_genes-Glu_RNA_Hu-up-DE_genes
Genes (520): ZGRF1 TYW2 ARF3 LRRC34 BET1L RHPN1 TAS2R31 C1QTNF3 SHC1 SLC12A1 DPM2 SEMA3D HFM1 PLAGL1 UTP23 CAT ZFP69B NTN4 COL6A1 CLUL1 CCDC152 ATF7IP2 ZBED11 ADAMTS19 CREG1 NT5C SAP30 COA6 KLHL42 TNXB ESR2 HLA-DMA GOLGA8B YIF1B WDR6 BRD1 POLE BRME1 AHR CAPN2 CYP3A5 ADHFE1 RNF175 SLC12A8 TTC9B TMEM242 ABCC12 CEP43 TRIB3 PRELID2 PCDHA6 ALDH1A2 ELP2 PCDHB2 ZNF518B RAB37 POLR2J PPP1R1C PRKCQ REXO2 RUMY1 UBAC2 CCDC170 FHAD1 SPATA7 CDH3 IFT27 NANOG UBXN10 FSTL3 AK9 GRAMD2B ATP2C2 STX10 LDB3 ULK3 NKAPL SLIRP PAQR7 TDRD9 CSAD NABP1 ERI2 KICS2 ZSCAN5A CFAP46 CNGB1 FLT1 ACCS DRC2 CCDC93 FBXO40 MRPL23 MRPS18C ERV3-1 METTL26 CENPP PIGL BCL2L15 CIRBP SLC16A4 TSEN15 CDC14B TMX3 SPATA17 ADTRP ZNF69 CD24 NOXA1 MTERF4 CERS5 CFAP90 EPB41L5 PRC1 PIWIL4 TBX15 TRMT13 USP6NL ZNF432 TPMT CCNL2 PARPBP TOR1AIP2 HEATR4 OCLN AMPD3 ANKRD30B SLC10A7 VIP ARID3B HAPLN3 LMOD3 SLCO4C1 TRABD2A GLYCTK AMDHD2 ZNF528 CYP4F12 MFGE8 DNAI4 NAT9 SST NARF ADGRF5 ACAD11 IQCN MIS12 KNOP1 ATP12A ZNF83 SLC27A3 TNFRSF14 DNAH7 SDR16C5 PRR5 CYP2R1 JRK CCDC62 TBX3 PKD2L1 KPNA2 TRIM73 SAMD3 GNRHR MAFK CC2D1A TNFRSF10B RNF7 TSSC4 BEST4 PRDM16 ZNF461 C3orf38 PAMR1 MSH4 AP4M1 PTPN18 NOS2 CTSC P2RX2 DCSTAMP L3HYPDH NPNT APEX1 ZNF655 COL5A3 AKAP13 CPS1 FRMD7 SEPTIN14 SYCE1 SLC15A2 CEP152 ARL16 CDK20 ZNF530 ENPP3 TRMT9B SLC30A5 UAP1L1 ITGA1 INKA2 ZNF594 MYL5 TRIM22 ENDOV IGFLR1 LMBR1L DGLUCY MET DNAH6 HERC6 RNASEH2C NPM2 ZNF449 TRIM16 FJX1 ETFDH IL36R FBN1 BOLA2B FPGT NFKBID PCDHA4 CFAP47 ZBTB41 ZNF276 NAPRT RNF181 ARL17A SLC35A3 NFYB RAB17 ANXA1 RMDN2 CHI3L1 MRAP2 SLC8B1 DNAAF1 DLL4 RBBP8 MICAL1 LURAP1L RILP RNF148 LRRC9 HSPA12B LAMA2 NLRP3 MORN1 SUPT7L FAM163A MOK PTCD3 FAM185A CENPT SAT2 ZBBX TEKT3 LRP2BP OPRM1 AP1S3 TRPC6 SHC4 XRRA1 CCDC158 ROBO3 PRKD1 GOLIM4 TMEM232 COBLL1 DOCK2 SYNPO2 MEIS3 OTOGL METTL24 MST1 SLC4A5 RIC3 NDUFS5 PHYKPL SYCP2 MX2 LIPA RBM48 FBXO16 FAM124A VMA12 TDRD1 ANKRD55 EFHC1 NAGPA ARHGAP29 B9D1 TEFM CD200R1 CA5B RSKR ASTE1 ALDH1L2 CFAP96 TSNAXIP1 RPL41 AQP7 GULP1 TMEM80 STARD4 TUBE1 ZNF547 HAPLN2 TAF7L PCDHB12 VWA3A PRMT3 MAST4 INAFM2 CZIB ZNF768 ZNF880 ZIC1 ZNF771 LIX1 ITPRID2 TIE1 SGCZ CEACAM19 AGBL3 SHISA7 TRIM69 PHC1 GGT1 CCDC171 ADAM20 DSC1 TNFSF13B PLG CBFB MTMR11 WDR72 CLMN IGSF10 SNAPIN B3GNT4 SHCBP1 DNAAF11 KLHL35 METRN SULT1A1 LTK PLEKHM1 HYDIN CCDC78 ELOVL7 TC2N SLC22A3 TBC1D12 CCDC14 RPL21 RPS29 CA13 ZMYM5 ODF2L PI15 TTC39A ACAD10 SDR39U1 MKNK1 AQP9 PISD AKR1C2 GSDMB MNMIP1 ALS2CL TBCK ZNF726 DSCC1 BAIAP3 RHCG GIPC2 PCSK7 REX1BD PTGES3L HRK LPXN RAD52 ZNF283 PYROXD1 SPTSSB ANKRD7 SERPING1 DAW1 FBXO44 MCCC2 LCMT2 STK31 CA2 PDP2 TARBP1 PPM1J RTEL1 MPV17 ANKLE1 GDF10 BTC KDM5D TIMM10B CCDC24 GOLGA8Q ITK FAM193B COG1 STYXL1 SCNN1D URB1 TSPAN17 ZNF319 DELE1 KIAA0040 GARIN1A TMEM116 NRBP2 SELENOO EDNRA SPESP1 GLB1L3 POC5 ERCC8 ZFP62 GALR1 EBPL CYP2C8 MYBPC1 LRIT3 SLF1 MRI1 SLX4IP FAM110C KNTC1 ASNS CTBS PKDCC NIT2 MRPS25 MSTO1 GPR61 PDCD7 PCDH11X HYKK REV3L FAM219B CFAP44 GLDC HDAC1 CFAP57 PLCH2 ZNF195 TMEM175 SLC13A3 ST8SIA1 STOX1 FIGN CENPW COX7A2L CDC42SE1 LRRC49 RANGRF CHTF18 FGF17 HES4 ZNF433 ASPDH EXO1 SKP2 ABHD11 BAG3 MINAR2 CXorf38 DTWD2 FLI1 METTL17 CSPG4 ENTR1 PCDH7 RRP7A OXTR ANKRD49 PFDN5 LRRC17 IFTAP ZNF273 ULBP2 TOGARAM2 ARSG TPD52L2 DIRAS3 ZMAT4 RBM47 UGGT2 C15orf61 NAT14 ZSCAN16 ZNF737 KMO ATAD1 ADAM12 DYNC2LI1 UPP2 FBLN1 DNAJC17 CLDN4 AHI1 SULT1A2 AFMID DYNLT5 ABCA4 LYSMD4 ACD ACADVL TMEM138 LYPD8

Column: pnas.2011884117.sd12.xlsx-upregulated_DE_genes-Glu_RNA_Ch-up-DE_genes
Genes (457): MAPK1 WDR82 MAP7D3 ITGA8 RAB11B VMA21 PPP2CA FTO NPBWR1 RNF34 UBL4A TMEM182 RTL8C SKAP2 ENOSF1 BASP1 MT-ND1 GANC TAF13 NES RP1 SPAG7 RSPO2 KLRD1 FGFR2 ELMO1 PGK1 RCAN2 IFIT1 PAFAH1B2 FAM107A NAALADL1 MT-CO1 EID1 PPL TUNAR HYOU1 ARF1 TSPAN4 RAB32 HOMER2 NCBP2 GSTO1 CHRM1 NDE1 SYT17 YWHAZ LRRC3 RNF168 CAMK1G VAPB SERPINE1 PDXP RRN3 SNAPC5 ZSWIM9 AXDND1 IFIH1 LDHA NDFIP1 FBLN2 NOD1 SORBS3 NREP PSMD10 KCNA4 ALDH1L1 NAP1L2 TEX14 LDHB RTN4 BCAP31 ABTB2 PRKCD LRRN1 UQCR10 SPAG17 PSMB3 EIF3CL MYO15B STXBP6 SCART1 SOWAHA DDX49 H1-0 KHK S100A10 LRRIQ4 CASQ1 RAB3A NIBAN1 EPB41L4A BDH2 PTGES3 TMBIM6 RAB10 ZCCHC12 CHN1 TAF7 SNAP25 TUBB ATP6AP1 RAB6B SPRY3 CHGA TLE5 RCAN1 CCDC81 CSTB POMP PHYHIP HS2ST1 SYK BMERB1 ST6GALNAC3 GSK3A RAD21 CATSPERT EMX1 PPP1CC CLEC2D TMEM35A ATP6V1C2 PTMS CILP WASF3 ANP32E OTULINL PXN LMO3 B4GAT1 RAB3C CHEK1 RAB40A NUCKS1 XKR9 GPM6A SNX12 PRKAR1A TMEM47 DSTN CAB39 GPRIN3 PLEKHG4B PDHA1 NDUFAF5 MRPS27 STK32A PKNOX1 DPYSL2 HTATSF1 PCSK1N RFK ARHGAP19 TMCC1 KBTBD11 ATP2A3 GPC5 C18orf54 TBL1X PIK3R3 B4GALT5 CACUL1 SERP2 PPP1R1A ZCCHC18 SP9 ADGRE5 NOMO3 CCDC32 YWHAE CKS2 CLTB MKRN2OS BEX2 IL17RC PTMA DOCK11 CPNE7 COPS7A PPP1R9B SOX2 RIBC2 CLIP3 PPIF ACTB MYH7B EIF4B NOG FAP MAPK6 YARS1 MAP1B EIF4A3 FAM50B CIB2 MAPRE3 UBL5 SFRP1 CCDC6 LIN7C POLD2 SYT2 LRFN5 DRD2 SEPTIN3 TUBA1A RNF11 SERF2 CRYZ PINX1 SUB1 IDS PPP1R1B BEX3 PURA SH2B2 AHSA1 PARP15 GPHRB CBX1 CHMP4B OCM2 EPHX1 SRP14 LYPD6 TERF2IP NSF UBE2R2 SARDH GNG2 CREBL2 ASAH2B CNDP2 TCEAL3 MAP3K20 RSPO1 DTX2 CDH13 NOL3 GAPDH EDIL3 PRELID1 SCNN1A ST8SIA3 TRIM52 BIRC3 NNAT PPARGC1A C1orf115 VSTM2A ARLN CNIH2 LYRM4 TUBB4A SLBP CPLANE2 SMIM10L2A NAP1L5 HSPA1L MORF4L1 AOX1 TMEM50A UROC1 LIG1 MRFAP1 GSPT1 CANX SEPTIN10 GNG3 ALDH1B1 RAB21 CD300A MEIG1 BAAT SPRYD3 CLCN1 PFDN2 SEM1 PLCXD1 MMEL1 RET DACT1 NCDN YWHAG THSD4 CALN1 EIF5A USP27X MAOB KCNJ3 UBE2I MX1 SEC22B KIF11 WBP2 ID2 SLC6A13 PCBP1 VPS26A HMCES HAGH PFKP ARL1 HPCAL4 COTL1 GLT1D1 PRLHR RNF10 WNT5B TSN CALM2 HSP90AB1 TEX13A DLEC1 SNCB UQCRH HSF2BP GMFB ING5 LCN2 SLITRK4 EIF1AX STS GHITM VDAC1 SUMO2 PNMA8A TNS3 PEA15 CASP7 TAGLN3 TPRG1L IFNGR2 C3orf80 SRPK2 DDAH1 TCEAL8 ARL2BP PTGDR UBE2S FSTL1 PGRMC1 UPK3B SORT1 OAS1 PGM5 MDH2 DCT EFR3A SLA ARX COL14A1 LIPG TGM3 KANK1 LYSMD2 DBP CNOT8 ACRBP IQGAP2 DZIP1L ARHGAP24 CYCS DGUOK H1-10 ASS1 THAP11 TNN DRAXIN LRIG2 FLNC SCNN1G IK DNAJC15 PEG10 MAPK8IP2 C2orf92 PYGL CISD1 CECR2 SCOC H1-4 APOB OPRK1 PRNP SIRPB1 MEGF6 CD96 NDUFS6 SEPTIN7 NDUFB9 ASB2 KCTD2 NUDT4 GLDN RAB1B FSIP2 TSPYL4 SNX3 HPRT1 PPP3CA LSP1 FAM181B MARCKS CD163L1 NDUFB5 CTSZ RBM27 CCDC150 BBLN RAB1A BRD9 GLUL NR5A1 KLF5 GSPT2 GOLGA7B MYL12B POMC VPS25 MAP4 MYO1E H4C6 ATP6V1D FCGBP PCMT1 TUSC1 CCL4L2 SPMIP4 ARHGAP35 TSR2 DKK2 ASPA SKP1 ITM2C KIF3C FNIP2 CCDC110 THAP10 LRRC23 TCEAL5 LMO4 C1orf216 MCHR1 ZNF365 ABAT SYCP2L TMX4 NAP1L3 BRF1 COG3 IRF2BP1 IER5 NEFM FGF13 PRDX1

Column: pnas.2011884117.sd12.xlsx-upregulated_DE_genes-Glu_RNA_Rh-up-DE_genes
Genes (803): RHBDF1 TRIM21 DCDC2B PNP MKS1 COL4A2 PAPLN PGBD2 HHATL RMND1 TTC27 PCSK1 SHKBP1 FER1L5 BNIP2 LAMA1 STMND1 LRRIQ3 TCAIM PBX4 FAM53A NFIA WDR54 LCN12 NFKBIZ WDR3 ITGA6 RPS4Y1 ALG5 ATP4A IBA57 PIGP ZNF502 NPIPB2 RCC1 SEC23IP FNDC1 CFAP157 CARD6 RSPH10B FMOD DYNC2I2 ZBED8 ANO2 AIRE PGAP1 TRDN MOSPD1 FAM227B MMD2 DSC3 GIMAP4 CFAP43 SNX32 DNAJB13 ZNF572 SIPA1 GCGR C15orf40 CCDC15 IFNA6 SWT1 STK10 FIGNL2 ZNF311 PTPRB APBB1IP FASTKD4 EBI3 MCEE EIF2B2 SPINK5 PIGX WDR62 SAYSD1 MIMS1 NETO2 ANKRD31 RBL1 VAV2 KPTN PTX4 EZH2 FOXP3 TMPRSS7 GUCY2D CCDC122 ANTXR1 SERAC1 ABCC10 MANEA COX18 SLC25A20 TTC23L SIX4 WFIKKN1 NEK8 ENDOU ADCY10 DNAI7 SMC5 EPSTI1 LIMK2 KCNG2 PCK1 SLC5A8 GINS1 CYP2J2 MAP3K6 CENPK MYPN UTF1 DAAM2 GXYLT1 VIM WRN TOP1MT OVOL2 ZNF567 FANK1 TCIRG1 UBA7 SENP2 SLC1A3 PHKA1 AGBL2 FECH COQ8B FUOM CBY1 CACNA1H BRDT ZSCAN4 CFAP68 USH1C ADAMTSL3 F10 GOLGA6C MCM2 TBCEL MS4A14 CCNE2 ABCG2 KATNA1 SDR42E1 SRPX2 DCUN1D2 ANKRD23 DHODH CFAP418 SMIM3 C6orf52 WSCD1 CCNJL ATG9B PLK1 PARP11 ZNF114 MYCBPAP MATN2 FAIM TBC1D8B INPP5A AOPEP ZUP1 MRPL42 MIF4GD GBP1 NBPF4 IFFO1 SGMS2 TMEM82 TP53INP1 IL5 EMILIN1 MYOCD AK8 TTC38 IFIT1B TTC16 CDC73 SLFN5 PDZD7 CHAC2 STYK1 RAD9A DHRS7B SNCAIP AGBL1 CCDC141 CRACR2A ANGEL2 C16orf96 APRT LY6G5C SHBG SLC52A1 ACTR5 MTPAP TNNC1 TPTE2 SIDT2 PTPRH CARD8 TRPM4 SPDL1 ARSD SRPK3 ZNF225 LAD1 NOTCH2 DNAJB5 TCP11 HMCN1 CTNNAL1 IFT88 TGFBR1 CDC25A SERPINB13 C12orf42 LTBR GPR83 KANK4 AFAP1L1 DHX35 SP100 EFNA1 LAMB2 SLC25A30 PID1 TTLL4 MPP3 NUGGC SRR CDK15 NEK3 FHOD1 ZNF107 ANKRD35 FOXM1 HSPBAP1 CIBAR2 IFITM10 HDX ABCD1 ADGRV1 HPS5 GEMIN4 FAM228B SRPK1 WNT9A PLAUR GBGT1 VWA3B CCNH SYCP3 BORA PPEF1 PRSS22 STK3 CKAP2L NECTIN4 CPSF3 PMFBP1 RIIAD1 CALCOCO2 POP5 C19orf44 LACC1 DNAH8 NR1I3 SLC22A13 COL8A1 FUCA1 USP3 IHO1 CC2D2B SBSN ABO HJURP ZNF669 PIK3AP1 ADAM9 HTR3A CDKN1A HLA-E CFI BTG4 PLXNB3 MRPS21 GORASP1 STK17A ADAM18 SHISA2 VHL ANKFN1 PTCH1 ARL9 AFG2B SULF2 DQX1 OASL LRRC69 ALDH1A1 NPR1 SLC5A10 MGAM ADRB2 VANGL2 CLP1 ZNF354B SNRNP48 MTIF2 METTL25B NUDT13 SHISA3 WDR93 NAA16 PLCG2 GPBAR1 PECR TUBD1 CFAP20DC HAUS1 ADSS1 NIPAL4 VRK2 TXLNG HEPHL1 WDSUB1 CEP57L1 PAEP TMEM202 PIK3R5 HEATR6 CAV1 RABL6 DYRK4 COL13A1 HSD17B6 ZFP2 SOX8 CLGN C17orf67 PLVAP LACTB2 MTMR6 SPON2 CREB3L3 NUP155 RASSF1 KDR KCTD12 AEBP1 ZNF442 SIMC1 PAOX COL25A1 BMP6 CCDC60 OGG1 MPZL1 CKMT1B FLT3 STC2 ITGA10 NAIP VAT1 MYO19 FBXL13 LIX1L HSD17B8 TSGA10 REDIC1 IRF6 PLAG1 PIWIL1 ANKMY1 CD276 ERI1 TMEM87A SPAG6 SLC12A3 EOGT HECTD3 TXNL4B FRG1 GKAP1 ANKDD1B C6orf141 CHUK BST1 IRF5 ZBTB32 MYOF STIL GRM8 PIK3CD TMEM186 COL6A2 TRHR HOMER1 FANCC FAM20A CPSF1 CD4 FAM221B MICALL2 NUDT8 RDH10 ZNF19 PAN2 C1QTNF2 TEDC1 CD53 BBOF1 MST1R PGGHG PLCD3 ADGRF3 TEP1 ITPRIPL1 CC2D2A SCN7A CNGA3 EFEMP1 UQCC3 ZFP30 ANKZF1 SLC17A4 MAPK13 BMP1 SNRPG SLC47A1 ARSL KLHL32 CHID1 PHKB ADA HAS3 TMCO6 ZNF45 NCAPH TRIM3 ST7L RASL11A CCND1 DNAH3 HTR4 NLRP6 STRADA GNB3 EME1 MRPL1 OPLAH TUBG2 CHRDL2 CD8B CCDC178 IL4I1 PRSS55 FADS1 CACNA1F MXRA5 METTL16 DDR1 BTN3A2 GAB3 CCNG1 PSAT1 NTAN1 KIF23 STAB2 FGD3 C21orf91 CERCAM TRIM63 SLX9 CCDC77 C1S DYDC1 SNRPC PTGS2 RHBDD3 NFE2L3 MRPL39 CAPN14 KDM3A TCAP SLC9B2 MTFR2 IGDCC4 ADGRG6 TIMM10 CDH26 TENT5A CPD NANP RRAS NCKAP5L LPAR6 CTSK NUDT12 MAT1A GGH ALG8 ODAD3 GRP NR1I2 ZNF239 ADAMTS16 LIAS KLHL1 NDUFB2 PLEK TERB1 LOXL3 PPIL6 LIN28B RUNX2 EEF1AKMT1 CFAP53 RGS22 MCOLN3 ACADL CCDC88B ASRGL1 SPMIP7 KLF3 RBKS JAML EGLN3 PDSS1 RAI14 WWC3 TMCO4 GFER MYO5B STKLD1 ADAMTS15 MIPEP CABP5 ATP8B3 CEP162 TNNT1 GABRQ TMEM143 GPR137 SNTG2 MAPKAPK3 TNK1 CCDC157 ADAMTSL4 CCT6B TANGO6 TCEANC2 CNTN6 PAG1 ADAM8 STARD9 EPAS1 MEPE RFXANK SRD5A2 PROP1 DPH1 MBTD1 CCL25 SLC27A6 BTG3 DDR2 GOLGA6A FAH TMBIM1 SPHK1 DACT2 LIMD1 PLGRKT TCN2 SLC26A6 CDK2 KIAA0825 MYLK RCOR1 GLI2 CMKLR1 MYO7A PARP4 CEP70 AIM2 BPIFC RMDN3 TRMT61B GLRX2 MOB3C HMMR DCUN1D3 NID1 LCA5L TPP1 SLC4A2 TYR PDYN PAPSS2 SINHCAF FKBP7 PTPN6 PMP2 CMTM6 MOCS1 ZNF420 HEPH CSDC2 STX8 MANBA CATIP CHCHD4 OVOL1 MYO1A ARHGAP6 ZFAND4 CCDC127 IL10RA PLA2G4A BTNL3 ZNF7 BEND4 TMEM129 LARS2 ZNF790 RASGEF1C ZMYND12 DTHD1 CRIP3 CYBA INPPL1 SLC25A35 MTHFD2 FCRL3 MPV17L2 SNX31 GBP6 C5orf34 ZIK1 SLC37A2 SLC26A7 ORC5 RRP9 CSRP2 CAPN11 PTGS1 SYPL2 IRAK4 GRTP1 MOXD1 TMEM17 FANCE TSPAN15 ACTN1 CARMIL2 ANGPTL6 BTN3A3 FN1 IGLL1 SLC25A17 TMTC4 ACSF3 RBM44 LITAF SNX11 NDUFA12 KRT17 SCGN FAT2 TTC31 TRPM6 ZNF691 ABCC2 ABCA8 BORCS7 CCDC83 DENND1C BRCA1 COL15A1 SURF2 SPATA1 ZNF619 TPRX1 TGFA ZNF300 DEUP1 BHMT2 ARMH1 GSTM5 ITFG2 EXOC2 SRRM5 POLR1E DUSP18 HMGA2 PARS2 ECI1 CYP39A1 PIGA F3 TMEM106C AGTRAP CNOT10 ALPK3 AHNAK VPS28 SLC26A5 EFEMP2 ZNF429 FBN2 COQ4 FANCM PML SPOCD1 RAMP1 THEMIS2 TERF1 ZNF804B PLCD4 WRAP53 DCAF8 CFAP58 P4HA3 MIXL1 LRRC53 ADAMTS12 GALNT12 OSTC VAV3 ANXA3 PTPN9 RACGAP1 ZNF852 SLC22A14 TOPBP1 CTSS NUBPL SRSF6 RPL7A MMAA CAPN12 UACA SWAP70 AFG2A MUC4 TNFRSF1B KLK1 MYBPC3 DSG2 BLM CENPM TMEM135 SAAL1 CCDC17 RPLP2 MYO5C USP36 SLC7A9 CDCP1 FYCO1 PNPLA4 SLC43A1 NRROS KANK2 ZNF454 TBL1Y ARAP3 SLC31A2 C20orf96 ZNF599 TNC IRAK3 SIGLEC1 MTMR8 RGR TTLL3 SLC19A2 SURF1 CEP104 HACL2 RPA3 LRCH1 PRSS41 F7 ITGAE PRPF6 EMILIN2 ARID3C CFAP210 SPATA19 ACP2 PRTG SLC9B1 TRRAP SLC2A10 FGD2 PTCD2 NKD2
